Gene lists read by software from the paper's tables and supplementary files (Rummagene). Names were converted to human gene symbols, whatever the organism studied; row order is not kept.

Genes (48): AR, ATF3, BACH1, CTCF, DNAJC2, E2F1, E2F4, EGR1, EOMES, EP300, ESR1, GATA2, GATA4, HIF1A, HNF4A, KDM5B, KLF1, KLF4, MEF2A, MITF, MTF2, MYC, NACC1, NANOG, NFE2L2, NR3C1, PAX6, POU5F1, PPARD, PPARG, PRDM14, RAD21, RCOR1, RELA, SALL4, SETDB1, SMAD2, SMAD3, SMAD4, SMARCA4, SOX2, STAT3, SUZ12, TCF3, TP63, TRIM28, YAP1, ZNF217
Column: Table8.xlsx-Sheet1-TF

Paper: PMC11424418
